Paper: PMC9428353
Gene lists read by software from the paper's tables and supplementary files (Rummagene). Names were converted to human gene symbols, whatever the organism studied; row order is not kept.

Column: fsurg-09-990749.nxml--Description
Caption: In particular, TIMM13 is significantly associated with most sets of TILs immunomarkers in SKCM (**Table 4**)  Correlation analysis between ITGAL and related genes and markers of immune cells in Xiantao toolCD8+ T cellCD8BT cell (general)CD3ECD2B cellCD79AMonocyteCD115 (CSF1R)TAMCD68IL10M1 MacrophageM2 MacrophageVSIG4MS4A4ANeutrophilsCCR7Natural killer cellKIR3DL1KIR3DL2KIR2DS4Dendritic cellHLA-DQB1HLA-DRAHLA-DPA1BDCA-1(CD1C)BDCA-4(NRP1)CD11c (ITGAX)Th1STAT4STAT1IFN-γ (IFNG)TNF-α (TNF)Th2STAT5ATfhIL21Th17TregCCR8STAT5BT cell exhaustionPDL1(PDCD1LG2)CTLA4LAG3TIM-3 (HAVCR2)GZMB
Genes (26): CD8B, VSIG4, IL10, STAT1, CD68, STIM1, STAT5B, CD2, LAG3, IL21, CD3E, STAT5A, KIR2DS4, CD79A, CCR7, CD8A, CTLA4, HLA-DPA1, HLA-DRA, CCR8, GZMB, KIR3DL2, MS4A4A, KIR3DL1, STAT4, HLA-DQB1
